Paper: PMC2329644
Gene lists read by software from the paper's tables and supplementary files (Rummagene). Names were converted to human gene symbols, whatever the organism studied; row order is not kept.

Column: 1471-2164-9-122-S4.doc-0-Gene
Caption: for using a comparative genomics approach in human and mouse. A conservative list of **4**  Additional file 4Matreshka overlap with ARFs. Table of genes containing alternative reading frames [8] which are represented in the matreshka set  Click here for file
Genes (18): ADCY8 ADGRL1 AP3B2 BBX CSRP3 CXXC1 DLGAP4 FOXN1 IQSEC2 LANCL3 NLGN2 NOTCH2 RBAK RPRD2 SEMA6C SF3A1 SPATA2 ZNF598
